Paper: PMC6443026
Source: Rummagene, which extracts columns of genes from supplementary tables. Genes are given as human symbols even where the study used another organism, and not in the table's order.

Column: mmc1.docx-1-Abbreviation
Caption: Supplementary material
Genes (104): ADIPOQ, AGER, AHSG, ANGPT1, ANGPT2, ANGPTL3, APCS, AREG, CCL11, CCL17, CCL19, CCL2, CCL20, CCL22, CCL5, CCN4, CD14, CD160, CD40, CD93, CFD, COL18A1, CRP, CSF1, CSF2, CSF3, CST3, CX3CL1, CXCL1, CXCL10, CXCL11, CXCL13, CXCL16, CXCL2, CXCL5, CXCL9, DKK1, DLK1, DPP4, EGF, ENG, F3, FGF1, FGF21, FLT3LG, GAS6, GDF15, HAVCR1, HGF, ICAM1, IFNG, IGFBP1, IGFBP2, IGFBP3, IGFBP5, IGFBP6, IL10, IL11, IL12B, IL13, IL15, IL17A, IL1A, IL1B, IL1RN, IL2, IL22, IL23A, IL27, IL3, IL33, IL4, IL5, IL6, IL7, LCN2, LDLR, LEP, LIF, MMP2, MMP3, MMP9, MPO, PCSK9, PDGFB, POSTN, PTX3, RARRES2, RBP4, REG3G, RETN, SELE, SELP, SERPINE1, SERPINF1, SPP1, TCN1, THPO, TNF, TNFRSF11B, TNFSF13B, TYMP, VCAM1, VEGFA
